Paper: PMC4438919
Gene lists read by software from the paper's tables and supplementary files (Rummagene). Names were converted to human gene symbols, whatever the organism studied; row order is not kept.

Column: supp_bat060_HypotheticalGeneList_50SpikedGenes.txt--Gene_Symbol; supp_bat060_HypotheticalGeneList_50SpikedGenes.txt--Gene_Primary_Identifier
Caption: Supplementary Data
Genes (50): AKT1, AKT2, CRK, EIF4E, EIF4EBP1, FOXO1, HRAS, INPP5K, INS, INSR, IRS1, IRS2, KRAS, MAP2K1, MAP2K2, MAPK1, MAPK3, MTOR, NRAS, PDE3B, PDPK1, PIK3CA, PIK3CB, PIK3R1, PIK3R2, PIK3R3, PRKAA2, PRKAB1, PRKAB2, PRKAG1, PRKAG2, PRKAG3, PRKCZ, PTPN1, PTPRF, RAF1, RHEB, RPS6, RPS6KB1, RPTOR, SH2B2, SHC1, SHC2, SOCS1, SOCS3, SORBS1, SOS1, SREBF1, TSC1, TSC2

Column: supp_bat060_Hypothetical500GeneList.txt--Gene_Symbol
Caption: Supplementary Data
Genes (360): ABCD1, ABCD2, ABCF1, ACE, ADCY4, ADGRG7, AFG1L, AKT1, AKT2, ANKRD26, ANKRD34B, ANKRD42, ANKRD54, ANO7, ANPEP, AP1G2, AP2M1, APRT, ARHGEF11, ARID2, ARL5B, ARMCX2, ASCL2, ATP2B2, ATXN3, B4GALT3, BMP4, BRPF1, BUD23, C11orf52, C14orf39, C19orf47, C1orf216, C22orf39, C8B, CA3, CALM3, CAP2, CARD18, CARNS1, CBR3, CCDC12, CCDC15, CCDC32, CCR5, CDCA4, CDS1, CDT1, CES5A, CFAP298, CHDH, CKMT2, CLEC12A, CLEC18C, CMYA5, COG1, COL21A1, COX18, COX19, CPXCR1, CRACD, CRHR1, CRK, CRTC3, CSGALNACT1, CSHL1, CT45A3, CTSK, CYB5R3, CYP11B2, DCAF12L1, DCHS1, DENND4A, DERL3, DET1, DIABLO, DLG1, DMAP1, DNPEP, DOLPP1, DPP7, DPPA2, DPPA4, DRC10, DYRK3, EBP, ECT2L, EEF1B2, EFCAB3, EIF4E, EIF4EBP1, ENO1, EPB41, EPDR1, ERCC2, F3, FAM111B, FAM163B, FAM181B, FAM217B, FAM221A, FBXO31, FEM1B, FGFR4, FOXO1, FSD2, GABARAPL1, GABPB2, GALNT3, GASK1B, GATA4, GBP1, GCLM, GDF1, GFM2, GJC2, GLCE, GOLGA6A, GPC4, GPR137C, GPR160, GPR18, GPRIN1, GPT2, GRB10, GRIK2, GRWD1, GSPT2, GUCA2A, H4C9, HAO1, HAVCR2, HEXIM1, HILPDA, HMGN3, HNRNPUL2, HRAS, IL17RD, INPP5K, INS, INSR, INTS12, IRS1, IRS2, ISG20L2, ITGA7, ITGA8, KIF5B, KLF13, KLHL17, KLHL7, KPNA6, KRAS, KRTAP1-4, LCN10, LCT, LILRB5, LIPC, LIPK, LSR, MAFK, MAP2K1, MAP2K2, MAP3K4, MAPK1, MAPK3, MEAF6, MEF2B, METTL18, MOGAT1, MPIG6B, MRPL49, MRPL9, MRTFA, MTFMT, MTMR3, MTOR, MYCT1, MYH3, MYO18A, NECTIN1, NETO2, NEU3, NGB, NKX1-2, NLGN4X, NME2, NOVA2, NOX4, NPAP1, NPR2, NR2F2, NRAS, NUDT22, OGFOD1, OR2C1, OR2T10, OR4A5, OR4D6, OR52E8, OR5H2, OR6K3, OR8D1, OVCH2, P2RX2, P2RX4, PAAF1, PAGE1, PALM3, PAQR4, PARP9, PCSK1N, PDE3B, PDE7A, PDPK1, PGA5, PGAP6, PGBD2, PHYHIP, PIK3CA, PIK3CB, PIK3R1, PIK3R2, PIK3R3, PLA2G2D, PLPP7, PMEPA1, POLA2, PPHLN1, PPP1CC, PRELID1, PRKAA2, PRKAB1, PRKAB2, PRKAG1, PRKAG2, PRKAG3, PRKCZ, PRM1, PRSS57, PRXL2A, PSMB6, PTGES, PTOV1, PTPN1, PTPRF, PTPRN2, QRFPR, RAB40A, RAF1, RAP1A, RBMS3, RHEB, RNF181, RNF216, RPL38, RPN2, RPS6, RPS6KB1, RPTOR, RPUSD3, RSPH9, RUSF1, S1PR2, SCD, SCP2, SDHAF4, SERINC4, SERPINA1, SERPINA11, SERPINB8, SH2B2, SHC1, SHC2, SIK2, SIMC1, SLC19A1, SLC25A3, SLC25A6, SLC38A4, SLC5A3, SLC5A9, SLCO5A1, SMG8, SNURF, SOAT2, SOCS1, SOCS3, SORBS1, SOS1, SP110, SPATA12, SPATA16, SPCS2, SPMIP10, SPTSSB, SREBF1, SRPRB, SRRM1, SSC5D, ST6GALNAC1, STARD13, SUSD2, TADA2B, TAF4B, TBC1D22B, TCEAL5, TFAP2C, TGM3, THYN1, TLDC2, TLX1, TMC2, TMEM190, TMEM200A, TMEM52B, TMEM80, TMPRSS12, TNFRSF13C, TNIK, TNKS, TNNC2, TOMM5, TPMT, TRAF2, TRIM4, TRIM72, TRIM77, TRIM9, TSC1, TSC2, TSNAX, TTC39A, TUBA3C, TUG1, TXLNG, TXNDC2, TXNDC5, UBD, UBE2T, UBR3, UGT1A7, USH1G, VAT1L, VIPAS39, WDFY3, WWC1, XKR8, ZAP70, ZCCHC13, ZFAND4, ZFP62, ZIM2, ZNF133, ZNF169, ZNF300, ZNF507, ZNF593, ZNF773, ZNF790

Column: supp_bat060_Hypothetical500GeneList.txt--Gene_Primary_Identifier
Caption: Supplementary Data
Genes (356): ABCD1, ABCD2, ABCF1, ACE, ADCY4, ADGRG7, AFG1L, AKT1, AKT2, ANKRD26, ANKRD34B, ANKRD42, ANKRD54, ANO7, ANPEP, AP1G2, AP2M1, APRT, ARHGEF11, ARID2, ARL5B, ARMCX2, ASCL2, ATP2B2, ATXN3, B4GALT3, BMP4, BRPF1, BUD23, C11orf52, C14orf39, C19orf47, C1orf216, C22orf39, C8B, CA3, CALM3, CAP2, CARD18, CARNS1, CBR3, CCDC12, CCDC15, CCDC32, CCR5, CDCA4, CDS1, CDT1, CES5A, CFAP298, CHDH, CKMT2, CLEC12A, CLEC18C, CMYA5, COG1, COL21A1, COX18, COX19, CPXCR1, CRACD, CRHR1, CRK, CRTC3, CSGALNACT1, CSHL1, CTSK, CYB5R3, CYP11B2, DCAF12L1, DCHS1, DENND4A, DERL3, DET1, DIABLO, DLG1, DMAP1, DNPEP, DOLPP1, DPP7, DPPA2, DPPA4, DRC10, DYRK3, EBP, ECT2L, EEF1B2, EFCAB3, EIF4E, EIF4EBP1, ENO1, EPB41, EPDR1, ERCC2, F3, FAM111B, FAM163B, FAM181B, FAM217B, FAM221A, FBXO31, FEM1B, FGFR4, FOXO1, FSD2, GABARAPL1, GABPB2, GALNT3, GASK1B, GATA4, GBP1, GCLM, GDF1, GFM2, GJC2, GLCE, GOLGA6A, GPC4, GPR137C, GPR160, GPR18, GPRIN1, GPT2, GRB10, GRIK2, GRWD1, GSPT2, GUCA2A, HAO1, HAVCR2, HEXIM1, HILPDA, HMGN3, HNRNPUL2, HRAS, IL17RD, INPP5K, INS, INSR, INTS12, IRS1, IRS2, ISG20L2, ITGA7, ITGA8, KIF5B, KLF13, KLHL17, KLHL7, KPNA6, KRAS, KRTAP1-4, LCN10, LCT, LILRB5, LIPC, LIPK, LSR, MAFK, MAP2K1, MAP2K2, MAP3K4, MAPK1, MAPK3, MEAF6, METTL18, MOGAT1, MPIG6B, MRPL49, MRPL9, MRTFA, MTFMT, MTMR3, MTOR, MYCT1, MYH3, MYO18A, NECTIN1, NETO2, NEU3, NGB, NKX1-2, NLGN4X, NME1-NME2, NOVA2, NOX4, NPAP1, NPR2, NR2F2, NRAS, NUDT22, OGFOD1, OR2C1, OR2T10, OR4A5, OR4D6, OR52E8, OR5H2, OR6K3, OR8D1, OVCH2, P2RX2, P2RX4, PAAF1, PAGE1, PALM3, PAQR4, PARP9, PCSK1N, PDE3B, PDE7A, PDPK1, PEG3, PGA5, PGAP6, PGBD2, PHYHIP, PIK3CA, PIK3CB, PIK3R1, PIK3R2, PIK3R3, PLA2G2D, PLPP7, PMEPA1, POLA2, PPHLN1, PPP1CC, PRELID1, PRKAA2, PRKAB1, PRKAB2, PRKAG1, PRKAG2, PRKAG3, PRKCZ, PRM1, PRSS57, PRXL2A, PSMB6, PTGES, PTOV1, PTPN1, PTPRF, PTPRN2, QRFPR, RAB40A, RAF1, RAP1A, RBMS3, RHEB, RNF181, RNF216, RPL38, RPN2, RPS6, RPS6KB1, RPTOR, RPUSD3, RSPH9, RUSF1, SCD, SCP2, SDHAF4, SERINC4, SERPINA1, SERPINA11, SERPINB8, SH2B2, SHC1, SHC2, SIK2, SIMC1, SLC19A1, SLC25A3, SLC25A6, SLC38A4, SLC5A3, SLC5A9, SLCO5A1, SMG8, SOAT2, SOCS1, SOCS3, SORBS1, SOS1, SP110, SPATA12, SPATA16, SPCS2, SPMIP10, SPTSSB, SREBF1, SRPRB, SRRM1, SSC5D, ST6GALNAC1, SUSD2, TADA2B, TAF4B, TBC1D22B, TCEAL5, TFAP2C, TGM3, THYN1, TLDC2, TLX1, TMC2, TMEM190, TMEM200A, TMEM52B, TMEM80, TMPRSS12, TNFRSF13C, TNIK, TNKS, TNNC2, TOMM5, TPMT, TRAF2, TRIM4, TRIM72, TRIM77, TRIM9, TSC1, TSC2, TSNAX, TTC39A, TUBA3C, TUG1, TVP23C, TWNK, TXLNG, TXNDC2, TXNDC5, UBD, UBE2T, UBR3, UGT1A7, USH1G, VAT1L, VIPAS39, WDFY3, WWC1, XKR8, ZAP70, ZCCHC13, ZFAND4, ZFP62, ZNF133, ZNF169, ZNF300, ZNF507, ZNF593, ZNF773, ZNF790
